Paper: PMC4887894
Gene lists read by software from the paper's tables and supplementary files (Rummagene). Names were converted to human gene symbols, whatever the organism studied; row order is not kept.

Column: etm-11-06-2247.nxml--Gene
Caption: Furthermore, an analysis using ocular symptoms identified five heterozygous variants and one homozygous variant (**Table III**)  Probable pathogenic variants associated with the ocular and aural disorders of the patientNEBHMX1KCNV2HPS1NR2E3HPS4MOY1A
Genes (6): HMX1 HPS1 HPS4 KCNV2 NEB NR2E3
